Paper: PMC3858559
Source: Rummagene, which extracts columns of genes from supplementary tables. Genes are given as human symbols even where the study used another organism, and not in the table's order.

Column: oncotarget-04-1729-s001.xlsx-Hypomethylated_with_AGI-5198-Unnamed_6
Caption: (corresponding to 17,182 unique genes) were hypomethylated in TS667 cells (Δβ value < -0.4) (**Supplemental Table 1**)
Genes (22): ATP10A, BTNL3, CCDC33, CPLX4, EFNB2, ELFN1, ERP44, GOLGA3, GPR37, HAPLN3, HJURP, HUNK, IGDCC3, IQSEC1, MRPL12, NLK, OR5AC2, PLA2G4E, SKI, TAMALIN, TENM2, VPS52

Column: oncotarget-04-1729-s001.xlsx-TS603_cells-Unnamed_1
Caption: (corresponding to 17,182 unique genes) were hypomethylated in TS667 cells (Δβ value < -0.4) (**Supplemental Table 1**)
Genes (447): ABR, ABTB2, ACAA2, ACKR3, ACSL5, ACTA2, ADAM12, ADAM19, ADAMTS1, ADCY2, ADGRB3, ADGRE1, ADGRL4, AHNAK, AHNAK2, AKAP7, AMOTL2, ANGPTL2, ANXA2, ANXA5, APOD, APOL1, APOL3, APOLD1, ARHGAP25, ARHGEF40, ARL4A, ARPC1B, ART3, ASCL1, ATF5, BACE2, BAMBI, BCL6, BEX4, BHLHE40, BIRC3, BMP7, BMX, BRINP3, BST2, C1QTNF3, C1S, C1orf115, C3, CACNA2D3, CALCRL, CARD10, CAVIN3, CBR1, CCL2, CCN1, CD24, CD44, CD55, CD58, CD59, CD83, CD93, CDH10, CDH11, CDH4, CDKN1A, CEBPD, CEMIP, CETP, CH25H, CHGB, CHI3L1, CHN2, CHRNA3, CNR1, CNTNAP1, COL11A1, COL13A1, COL4A1, COL4A2, COL6A1, COL6A2, COL9A3, COX7A1, CPM, CRIP1, CSTA, CTAG2, CTSB, CTSS, CTSV, CTSZ, CXCL10, CXCL14, CXCL2, CXCL5, CXCR4, CYB5R2, CYFIP2, CYP1A1, CYP1B1, CYTL1, DAZL, DCTD, DDX60, DHRS2, DIAPH2, DLGAP1, DNASE1L1, DRC9, DYNLT3, EGR2, EGR3, ELMO1, ELOVL2, EMILIN1, EMP1, EOGT, EPB41L4B, EPHA2, EPHB2, ERAP1, EVA1B, EVI2A, F2R, F2RL1, F3, F8, FABP5, FAM149A, FBN1, FGF13, FKBP11, FKBP1B, FKBP9, FMO3, FOSL1, FST, FTL, FXYD5, FZD6, FZD7, GABRB1, GAD1, GADD45B, GALNT7, GAP43, GAS7, GBP1, GBX2, GCA, GDF15, GFAP, GHR, GLB1L, GLIPR1, GNG12, GNG7, GOLIM4, GPI, GPR22, GPX3, GPX7, GRIK1, H2BC12, HBEGF, HCLS1, HEY1, HMGN5, HMHB1, HNMT, HRH1, HSPA2, HTATIP2, ICAM1, ICAM2, ICAM3, IDS, IER3, IFI27, IFIH1, IFITM2, IFITM3, IFNGR2, IGFBP3, IGFBP5, IGFBP7, IL11, IL13RA1, IL13RA2, IL15, IL17RB, IL27RA, IL32, INHBE, IRF1, IRF7, ISG20, ITGA3, ITGB3, ITGBL1, IZUMO4, JAM2, KCNE4, KCNH2, KCNN4, KCNQ2, KCTD12, KHNYN, KLF10, KLHDC8A, KLHL21, KLRC3, KRT7, L1CAM, LAMA4, LAMB3, LAPTM5, LDAF1, LDB3, LGALS3, LGALS8, LHX6, LMCD1, LMO1, LOXL1, LOXL2, LPAR6, LRP1B, LRRN2, LST1, LXN, MAD1L1, MAFF, MAGEA1, MAGEA11, MAGEA12, MAGEA3, MAGEA4, MAGEA6, MAGEA8, MAGEB1, MAGEB2, MAGEC1, MAGEC2, MAGI2, MATN3, MCAM, MFAP3L, MFAP4, MGLL, MGP, MICALL2, MICB, MN1, MPPED2, MR1, MREG, MSN, MT3, MTMR11, MYBPC2, MYL12A, NAA11, NDRG1, NEFM, NEUROD1, NFKBIA, NGFR, NID2, NNMT, NOVA1, NPR1, NPTX2, NPTXR, NPY, NRP1, NT5E, NTS, NUAK1, NXT2, OLFML1, OPTN, P4HA2, PAGE1, PARVA, PBX1, PCDH9, PCK2, PDE8B, PDLIM3, PDLIM4, PECAM1, PEG3, PFKFB3, PGCKA1, PGF, PHF11, PHLDA1, PHLDA2, PHLDA3, PHYH, PI3, PIEZO1, PIP5K1B, PIR, PKIG, PKP4, PLA2G4C, PLAAT3, PLAT, PLAU, PLAUR, PLCB4, PLEK, PLLP, PLP2, PMP22, PODXL, POPDC3, POU3F2, PPARGC1A, PPP1R2, PPP2R2B, PPP2R3B, PRDX1, PRKCZ, PRPH, PSMD5, PTGDS, PTGS1, PTH2R, PYGB, QPCT, RALGDS, RBM47, RGN, RGS16, RGS17, RHBDF1, RHBDF2, RHOB, RHOF, RIMS2, RIOX1, RND1, RNF19A, RPL39L, RRAS2, RUFY3, S100A10, S100A13, S100A2, S100A4, SCG5, SDC2, SDC4, SEMA3B, SEMA4D, SERPINB6, SERPINE1, SERPINE2, SERPINF1, SFN, SH2B3, SH3BP5, SHANK2, SKAP2, SLC22A4, SLC24A3, SLC27A3, SLC35G2, SLC6A15, SLC6A8, SLC9D1, SMAD7, SNCAIP, SOD3, SP100, SP140L, SPAG1, SPANXC, SPHK1, SRD5A1, SREBF1, SRGN, SRR, SSTR2, SSX1, SSX3, SSX5, STAG3, STAT6, STEAP1, STEAP1B, STXBP5L, SWAP70, SYNE3, SYNJ2, SYNM, TACSTD2, TCIM, TCIRG1, TEK, TEX11, TF, TFPI, TGFA, THSD7A, TIMP3, TKTL1, TLR2, TM4SF1, TM7SF2, TMEM185B, TMOD1, TNF, TNFAIP2, TNFAIP3, TNFAIP6, TNFRSF10B, TNFRSF12A, TNFRSF4, TNFSF9, TNIP1, TOX, TPBG, TPM2, TPST2, TPTE, TRIB1, TRIM22, TRIM8, TRIP6, TRPM8, TSPAN12, TUBB6, UBB, UBL4A, UCP2, ULK2, UPP1, VAMP8, VCAM1, VCX2, VSNL1, WNT11, WWOX, WWTR1, XAF1

Column: oncotarget-04-1729-s001.xlsx-TS667_cells-Unnamed_1
Caption: (corresponding to 17,182 unique genes) were hypomethylated in TS667 cells (Δβ value < -0.4) (**Supplemental Table 1**)
Genes (420): A2M, ABCB4, ACVR2A, ADGRG6, ADK, ADM, AGMAT, AHR, ALDOC, AMBN, ANK2, ANKRD6, ANTXR1, ANXA1, ANXA2, APOC1, APOD, ARHGAP15, ARPC1B, ART3, ASB9, ASCL1, ATG2B, ATP6V0A4, AZGP1, B4GALT6, BAG2, BAGE, BCAN, BEX1, BEX4, BHLHE40, BHLHE41, BMX, C1QTNF3, CA6, CABYR, CACNA1A, CALML4, CAMK2B, CASP8, CAVIN1, CCN2, CD164, CD24, CDC42EP3, CDH11, CDH13, CDH4, CDH6, CDKN1A, CDO1, CEBPD, CELF2, CEP15, CHAD, CHGB, CHI3L2, CHRNA1, CLMN, CLU, CNR1, CNTN1, COCH, COL11A2, COL1A2, COL2A1, CPM, CRIP1, CSRP1, CT55, CTAG2, CTBS, CTSV, CTSZ, CTTN, CXCL11, CXCR4, CYB561, CYB5R2, CYBRD1, CYP26B1, DACT1, DAZL, DCAF17, DCX, DDIT4, DDX25, DDX43, DGKI, DHRS11, DHRS2, DIAPH2, DKK3, DLX2, DMD, DNAJC22, DNMT3B, DPEP3, DPP6, DRC9, DYNC1I1, EDNRB, EFEMP2, EFHC2, EFHD1, EFNB2, EIF3M, ELF4, EOGT, ERAP1, ERAP2, FABP3, FAH, FAIM, FAM111A, FAM50B, FBN1, FES, FGF12, FGF13, FGGY, FKBP1B, FN1, FOXF2, FSTL1, FUCA1, GALC, GALNT12, GAS2L1, GATA3, GBX2, GCHFR, GCK, GCLM, GGCX, GIT2, GJA1, GLRX, GNG7, GPC4, GPNMB, GPR107, GPR37, GRB14, GUF1, H1-0, HAS2, HDAC4, HEBP2, HEXIM1, HLA-DMA, HOXA11, HOXD10, HOXD11, HOXD13, HSD17B1, HSPA2, HSPB2, ID1, ID2, ID4, IDS, IER3, IFI16, IFI35, IFI44, IFI6, IGFBP7, IGSF3, IL13RA1, INPP5A, INSIG1, ISG15, ITGA4, ITGB3, ITGB8, ITGBL1, ITM2A, JADE2, KCNA2, KCNK3, KCNS3, KCNV2, KDELR3, KHNYN, KLF11, KLHDC8A, KLHL41, LACTB2, LAMC1, LAMP5, LAPTM5, LARP4, LGALS1, LIFR, LIPG, LMF1, LPAR6, LRRFIP1, LXN, LYPD1, MAD1L1, MAF, MAGEA1, MAGEA11, MAGEA12, MAGEA3, MAGEA4, MAGEA6, MAGEA8, MAGEB1, MAGEB2, MAGEC1, MAGEC2, MAN1A2, MAP3K9, MAP9, MAT2A, MATN3, MET, MFAP2, MIA, MICB, MOCOS, MORC4, MPZ, MT3, MTUS1, MYCN, MYL12A, MYO1B, MYO5A, MYRF, NAA11, NAP1L2, NAP1L3, NAT1, NBEA, NDN, NECTIN3, NEFH, NEFL, NEFM, NEK9, NF2, NFATC1, NFE2L3, NIBAN1, NMI, NNAT, NPL, NQO1, NQO2, NR2E1, NR2F2, NRIP1, NRIP3, NTRK2, NTRK3, NUP98, NXT2, OGT, OLFML2A, OMG, OTOR, PAGE1, PARVA, PCDH7, PCP4, PCSK2, PDLIM4, PDZRN3, PDZRN4, PHACTR1, PHF11, PHLDA2, PIGK, PIR, PITX2, PLAC1, PLBD1, PLCB1, PLEKHA5, PLPP2, PLPP3, PMAIP1, PMP22, PON2, PPARGC1A, PPIC, PPL, PRAME, PRDM2, PRKAR2B, PRKCZ, PROCR, PRPS2, PRRG4, PRSS12, PSTPIP1, PTH2R, PTX3, QPCT, RADX, RASGRP1, RCBTB2, RGCC, RGN, RIT2, RND2, RND3, RNF6, RPL10L, RPL39L, RPP25, RPS6KA2, RTN1, RUFY3, RXYLT1, S100A10, S100A13, SCG5, SCN1A, SEL1L3, SEMA3C, SEMA3E, SEMA3G, SERPINB1, SERPINB9, SERPINE2, SERPINH1, SFN, SGK1, SHFL, SIRT4, SIX2, SKP2, SLA, SLC16A3, SLC18A1, SLC1A3, SLC25A24, SLC26A2, SLC2A3, SLC35D1, SLC35D2, SLC39A4, SLC39A8, SLC6A1, SLC7A11, SNX10, SOAT1, SOCS6, SOWAHC, SP140L, SPP1, SRD5A1, SRGN, SRSF6, SSX1, SSX3, ST6GALNAC5, ST8SIA3, STAT6, STEAP1, STEAP1B, STMN4, STOM, STUM, STX8, SUN1, SYNDIG1, SYNGR1, SYNGR3, SYNM, SYNPO2L, TACSTD2, TAF9B, TAL1, TBC1D22A, TCTN1, TDRD12, TEX11, TFPI, THBS1, TKTL1, TMBIM1, TMEM185B, TMEM35A, TMEM45A, TOM1L1, TP53I3, TPD52L1, TPM2, TPTE, TRIM36, TRIM48, TRIP6, TSPYL5, TTC12, TUSC3, TXNIP, UBB, VCX2, VEGFA, VPS35L, VPS50, WDR45, WSB1, WWOX, YME1L1, ZC3HAV1, ZDHHC11, ZKSCAN7, ZNF223, ZNF235, ZNF329, ZNF667, ZNF83

Column: oncotarget-04-1729-s001.xlsx-sup_table_4-Supplemental_Table_4_-_Hypomethylated_and_upregulated_genes_in_200nM_DAC_treated_TS603_cells
Caption: (corresponding to 17,182 unique genes) were hypomethylated in TS667 cells (Δβ value < -0.4) (**Supplemental Table 1**)
Genes (195): ABR, ABTB2, ACSL5, ACTA2, ADAM12, ADAM19, ADAMTS1, ADGRL4, AMOTL2, ANXA2, ANXA5, APOLD1, ARHGAP25, ARL4A, ARPC1B, ART3, BACE2, BAMBI, BCL6, BHLHE40, BIRC3, BMX, C1QTNF3, C1S, C1orf115, CCL2, CCN1, CD44, CD58, CD59, CDKN1A, CEMIP, CETP, CH25H, CHI3L1, COL11A1, COL4A1, COL4A2, COL6A1, COL6A2, COX7A1, CSTA, CTSB, CTSS, CTSZ, CXCL10, CXCL2, CXCR4, CYB5R2, CYP1B1, DAZL, DNASE1L1, DRC9, EGR2, EMP1, EPHA2, ERAP1, EVA1B, EVI2A, F2R, F3, F8, FABP5, FBN1, FKBP11, FKBP1B, FST, FXYD5, FZD6, FZD7, GALNT7, GAP43, GAS7, GBX2, GFAP, GNG12, GPX3, GPX7, H2BC12, HCLS1, HMHB1, HNMT, HRH1, HSPA2, IDS, IER3, IFI27, IFNGR2, IGFBP3, IGFBP5, IGFBP7, IL13RA1, IL13RA2, IL15, IL17RB, IRF1, ISG20, ITGB3, ITGBL1, JAM2, KCNE4, KCNN4, KCTD12, KHNYN, KLF10, LAMA4, LDAF1, LGALS3, LGALS8, LMCD1, LOXL1, LOXL2, LPAR6, LXN, MAGEA3, MAGEB1, MAGEB2, MFAP3L, MREG, MTMR11, MYL12A, NAA11, NEFM, NFKBIA, NID2, NNMT, NPTX2, NPY, NRP1, NT5E, NUAK1, NXT2, OLFML1, PARVA, PDLIM3, PECAM1, PEG3, PFKFB3, PHF11, PHYH, PIR, PKIG, PLA2G4C, PLAAT3, PLAT, PLAUR, PLEK, PLP2, PMP22, POPDC3, PYGB, RBM47, RHOB, RIOX1, RNF19A, RRAS2, SCG5, SEMA3B, SERPINB6, SERPINE2, SH3BP5, SKAP2, SLC22A4, SLC6A15, SLC9D1, SMAD7, SOD3, SPAG1, SRD5A1, SRGN, STEAP1, SYNJ2, TACSTD2, TEK, TF, TLR2, TM7SF2, TMOD1, TNF, TNFAIP2, TNFAIP3, TNFAIP6, TNFRSF10B, TNIP1, TPBG, TRIB1, TRIM22, TRPM8, UBB, UBL4A, UCP2, ULK2, UPP1, VAMP8, WWTR1
